Paper: PMC10002621
Gene lists read by software from the paper's tables and supplementary files (Rummagene). Names were converted to human gene symbols, whatever the organism studied; row order is not kept.

Column: media-1.xlsx-Biological_replicate_1-Gene_names
Genes (1386): AAAS, AAR2, ABCB6, ABCD1, ABCD3, ABCE1, ABCF1, ABCF2, ABCF3, ABLIM1, ACAA1, ACAA2, ACAD9, ACADVL, ACAT1, ACAT2, ACOT9, ACSL3, ACTBL2, ACTG1, ACTN1, ACTN4, ACTR10, ACTR1A, ACTR2, ACTR3, ADSL, AFG3L2, AGPAT5, AGPS, AHCY, AHNAK, AHSA1, AIFM1, AIMP1, AK1, AK4, AKR1C2, AKR1C3, ALDH18A1, ALDH1B1, ALDH3A1, ALDH3B1, ALDOC, ALG1, ALG5, ALPL, ALYREF, ANAPC7, ANXA1, ANXA11, ANXA3, ANXA6, AP1B1, AP2A1, AP2A2, AP2M1, AP3B1, AP3D1, APEX1, APRT, ARF4, ARF5, ARF6, ARHGAP1, ARHGEF1, ARHGEF2, ARID1A, ARID1B, ARIH1, ARL6IP5, ARMC8, ARMCX3, ARPC2, ARPC3, ASH2L, ASNS, ASPH, ATAD3A, ATAD3B, ATL3, ATN1, ATP1B1, ATP1B3, ATP2A2, ATP5F1C, ATP5MF, ATP5MG, ATP5PD, ATP5PO, ATP6V0A2, ATP6V0D1, ATP6V1A, ATP6V1B2, ATP6V1E1, ATP6V1H, ATXN10, ATXN2, ATXN2L, AURKA, AURKB, AVEN, B3GALT6, BAG1, BAG2, BANF1, BASP1, BAZ1A, BAZ1B, BCCIP, BCKDK, BCL9L, BCLAF1, BIRC6, BRAT1, BRD4, BST2, BTF3, BUB3, BUD13, BUD31, BYSL, BZW2, C1QBP, C1orf35, C8orf33, CACTIN, CACYBP, CAD, CAMK2D, CAND1, CANX, CAP1, CAPNS1, CAPRIN1, CAPZA1, CAPZA2, CAPZB, CARS2, CAST, CAV1, CAV2, CAVIN1, CBLL1, CBR1, CBX4, CBX8, CC2D1A, CCAR1, CCAR2, CCDC137, CCDC50, CCDC59, CCDC61, CCDC86, CCDC9, CCDC9B, CCNK, CCNL1, CCNT1, CCT3, CCT4, CCT6A, CCT7, CCT8, CD109, CD55, CD59, CDC42BPA, CDC42BPB, CDC5L, CDC73, CDH13, CDIPT, CDK12, CDK2, CDK9, CEP78, CFAP20, CFL2, CHD4, CHERP, CHMP4B, CHMP5, CHORDC1, CHST14, CHTF8, CHTOP, CIRBP, CKAP4, CLASRP, CLCC1, CLIC4, CLINT1, CLK1, CLK3, CLP1, CLPB, CLPTM1, CLPTM1L, CLTC, CLU, CNBP, CNN2, CNOT1, CNOT9, CNP, CNPY2, COASY, COG3, COL15A1, COL8A1, COMTD1, COPA, COPB1, COPB2, COPE, COPG2, COPS2, COPS3, COPS4, COPS5, COPS6, CORO1C, CORO2A, COX15, CPNE8, CPS1, CPSF1, CPSF2, CPSF3, CPSF4, CPSF6, CPSF7, CPT1A, CREB5, CRIP1, CRIP2, CRTAP, CS, CSE1L, CSNK1D, CSRP2, CSTF2, CSTF2T, CSTF3, CTBP1, CTNNA1, CTNNB1, CTPS1, CTPS2, CTR9, CTTN, CTU1, CUL1, CUL2, CUL3, CUL4A, CUL4B, CWC25, CXXC1, CYB5R3, CYCS, DAP3, DARS1, DARS2, DBN1, DBT, DDB1, DDOST, DDX1, DDX10, DDX17, DDX18, DDX21, DDX23, DDX24, DDX28, DDX42, DDX46, DDX49, DDX52, DDX54, DDX56, DDX6, DECR2, DEK, DERL1, DHCR7, DHRS7B, DHX15, DHX30, DHX36, DHX40, DHX9, DIAPH2, DIDO1, DIMT1, DIPK2A, DKC1, DLD, DLG1, DLST, DNAAF5, DNAJA1, DNAJA2, DNAJA3, DNAJB1, DNAJB4, DNAJC10, DNAJC11, DNAJC13, DNM1L, DNM2, DNMT1, DPH1, DPM1, DPY19L1, DRG1, DRG2, DSG2, DST, DUS3L, DUSP23, DUT, DYNC1H1, DYNC1LI1, EBNA1BP2, EBP, EDC3, EDIL3, EEF1A2, EEF1D, EEF1G, EEF2, EFHD2, EGFR, EHD1, EHD2, EHD4, EIF2S1, EIF2S2, EIF3D, EIF3E, EIF3F, EIF3G, EIF3I, EIF3L, EIF3M, EIF4A1, EIF4ENIF1, EIF5, ELAC2, ELAVL1, ELMO2, ELOA, ELOB, ELOC, EMC1, EMD, EME1, ENKD1, ENO1, EPHA2, EPHX1, EPPK1, EPRS1, ERAL1, ERGIC1, ERH, ERLIN2, ESYT2, ETF1, ETFA, EWSR1, EXOSC10, FADS1, FADS2, FADS3, FAF2, FAM120A, FAM120C, FAM76B, FANCD2, FANCI, FAR1, FARP1, FARSB, FASN, FASTKD4, FBL, FBLL1, FBXL18, FEN1, FGF2, FHL1, FIP1L1, FKBP4, FLII, FLOT1, FMR1, FOCAD, FOLR1, FSCN1, FTH1, FTSJ3, FUBP1, FUS, FXR1, FXR2, G3BP2, G6PD, GALNT1, GALNT2, GAPVD1, GART, GATAD2A, GATAD2B, GCLM, GDI2, GEMIN4, GGCX, GID8, GJA1, GLS, GNAI1, GNAI3, GNG12, GNL3, GOLIM4, GOLPH3, GPATCH8, GPI, GPRC5A, GPS1, GPS2, GPX8, GSE1, GSK3B, GSTP1, GTF2E2, GTF2I, GTPBP4, H1-1, H1-10, H1-2, H1-3, H1-5, H3C15, HABP4, HACD3, HACL2, HADHA, HADHB, HAT1, HAX1, HCFC1, HDAC1, HDAC2, HDAC3, HDGF, HDHD5, HEATR1, HECTD1, HELLS, HELZ, HERC2, HIF1A, HLA-A, HLA-B, HMG20A, HNRNPA0, HNRNPH1, HNRNPH2, HNRNPK, HNRNPL, HP1BP3, HPRT1, HS2ST1, HSD17B10, HSD17B11, HSD17B12, HSDL2, HSP90AB1, HSPBP1, HSPD1, HSPH1, HTATSF1, HTRA2, HUWE1, HYOU1, IDH2, IFITM3, IFRD2, IGF2BP1, IGF2BP3, IGSF10, ILF2, ILF3, IMMT, IMP3, IMPDH2, INF2, INTS3, IPO11, IPO4, IPO7, IPO9, IQGAP2, IQGAP3, IRF2BP2, IST1, ITCH, ITGAV, ITGB1, ITM2B, ITPA, ITPR1, ITPR3, JUP, KARS1, KAT7, KCTD10, KDM2A, KHDRBS1, KHDRBS3, KHSRP, KIF22, KIF23, KIF2A, KLF4, KNOP1, KPNA1, KPNA2, KPNB1, KRR1, KTN1, KYNU, L1CAM, LANCL1, LARP1, LARS1, LARS2, LAS1L, LASP1, LBR, LDB1, LDHB, LENG8, LENG9, LETM1, LETMD1, LGALS1, LGALS3BP, LIMCH1, LMF2, LMNA, LMNB1, LMO7, LONP1, LPCAT4, LPGAT1, LPL, LPP, LRPPRC, LRRC40, LRRC47, LRRC59, LRRFIP2, LRSAM1, LSM11, LSM12, LSM14A, LSM4, LUC7L, LUC7L2, LYAR, MAGED2, MAGT1, MAK16, MAP2K1, MAP4, MAP7, MARCHF5, MAT2A, MBNL1, MBOAT7, MCAM, MCM2, MCM4, MCM5, MCM6, MCM7, MCRIP2, MDH2, MDN1, MED14, MEMO1, MEN1, MEST, MET, METTL15, MFAP1, MFN2, MGST1, MIA3, MIB1, MINK1, MISP, MKI67, MKLN1, MLF2, MMS19, MORF4L1, MORF4L2, MPG, MRE11, MRPL11, MRPL14, MRPL15, MRPL16, MRPL21, MRPL3, MRPL37, MRPL43, MRPL44, MRPL47, MRPS11, MRPS15, MRPS22, MRPS27, MRPS34, MRPS5, MRPS7, MRPS9, MSH2, MTA2, MTARC1, MTCH2, MTDH, MTG1, MTG2, MTHFD1, MTHFD1L, MTOR, MTPAP, MTX1, MUS81, MVP, MYBBP1A, MYH10, MYH14, MYH9, MYL12A, MYL12B, MYL6, MYL6B, MYL9, MYO1B, MYO1C, MYO1E, MYO6, MYOF, NAP1L1, NAP1L4, NARS1, NAT10, NBR1, NCAPD2, NCAPD3, NCAPG, NCAPG2, NCBP1, NCBP2AS2, NCLN, NCOA5, NCOR2, NDC1, NDFIP1, NDUFA10, NDUFA5, NDUFA9, NDUFB10, NDUFB3, NDUFB6, NDUFS1, NEDD4, NEDD4L, NEK7, NEXN, NFIB, NFIC, NHSL3, NME1, NMNAT1, NNMT, NNT, NOA1, NOC2L, NOC4L, NOL6, NONO, NOP16, NOP2, NOP53, NOP56, NOP58, NOSIP, NPEPPS, NPLOC4, NPM1, NQO1, NR3C1, NRM, NSF, NSUN2, NSUN4, NSUN5, NT5DC2, NT5E, NTHL1, NUCLEOLIN, NUFIP2, NUP133, NUP153, NUP155, NUP160, NUP188, NUP205, NUP210, NUP85, NUP88, NUP93, NUP98, NUSAP1, OAS3, OAT, ODF2, OGFR, OGT, OPA1, ORC3, OXA1L, OXSR1, P4HB, PA2G4, PABPC1, PABPC4, PABPN1, PAICS, PAK4, PALLD, PARP1, PARVA, PARVB, PATL1, PAXBP1, PC, PCBP1, PCBP2, PCF11, PCK2, PCM1, PCNA, PDCD6, PDCD7, PDE3A, PDE4D, PDHB, PDIA6, PDLIM5, PDLIM7, PDS5A, PDS5B, PDXDC1, PDZD11, PES1, PEX11B, PFKL, PFKM, PFN1, PGAM5, PGD, PGRMC2, PHB2, PHF3, PHF5A, PHF6, PHLDA1, PI4K2A, PIAS1, PIAS2, PIAS3, PIEZO1, PIEZO2, PIGS, PIK3R4, PIP5K1A, PKN2, PKN3, PKP3, PLAA, PLEC, PLIN3, PLK1, PLOD1, PLRG1, PLS3, PLSCR1, PNMA2, PNN, PNPLA4, POLA1, POLD1, POLDIP3, POLR1C, POLR1E, POLR2A, POLR2B, POLR2E, POLR3A, POLRMT, POM121, POM121C, PON2, POTEJ, PPFIBP1, PPHLN1, PPIG, PPIL1, PPME1, PPP1CA, PPP1CC, PPP1R10, PPP1R12A, PPP1R13L, PPP2R1A, PPP2R5C, PPP2R5D, PQBP1, PRAF2, PRDX1, PRIM1, PRIM2, PRKAA1, PRKACB, PRKDC, PRMT3, PRORP, PRP4K, PRPF19, PRPF31, PRPF38A, PRPF38B, PRPF4, PRPF40A, PRPF6, PRPF8, PRPSAP1, PRRC2A, PRRC2C, PRSS21, PSAT1, PSIP1, PSMA2, PSMA3, PSMA4, PSMA5, PSMA6, PSMB1, PSMB2, PSMB3, PSMB4, PSMB5, PSMB6, PSMB7, PSMC1, PSMC2, PSMC3, PSMC4, PSMC5, PSMD1, PSMD11, PSMD12, PSMD13, PSMD14, PSMD3, PSMD4, PSMD5, PSMD6, PSMD7, PSME4, PSPC1, PSRC1, PTBP1, PTDSS1, PTGES2, PTP4A1, PTPMT1, PTPN23, PTRH1, PTRH2, PUF60, PUM1, PUM2, PUM3, PXMP2, QPCTL, QRICH1, RAB14, RAB1A, RAB31, RAB32, RAB34, RAB5A, RAB7A, RAB9A, RACK1, RAD23A, RAD23B, RAD50, RAD54L2, RAE1, RAI14, RALY, RAN, RANBP1, RANBP9, RANGAP1, RAP2C, RARS1, RAVER1, RBBP4, RBBP6, RBM12B, RBM14, RBM15, RBM15B, RBM17, RBM25, RBM26, RBM33, RBM42, RBM6, RBMX, RBMX2, RBMXL1, RCL1, RCN2, RDH11, RECQL, REEP4, RER1, RERE, REXO4, RFC1, RFC2, RFC3, RFC4, RFC5, RHOA, RHOT2, RIF1, RNF19A, RNF213, RNF25, RNPC3, RPL10, RPL10A, RPL11, RPL13, RPL14, RPL15, RPL18, RPL18A, RPL19, RPL21, RPL22, RPL23, RPL23A, RPL26L1, RPL27, RPL28, RPL30, RPL31, RPL32, RPL34, RPL35A, RPL36, RPL36AL, RPL37A, RPL38, RPL4, RPL5, RPL6, RPL7L1, RPL8, RPL9, RPLP1, RPLP2, RPN1, RPN2, RPRD1B, RPRD2, RPS11, RPS12, RPS13, RPS14, RPS15, RPS16, RPS17, RPS18, RPS19, RPS19BP1, RPS2, RPS20, RPS23, RPS24, RPS25, RPS27, RPS27L, RPS29, RPS3, RPS3A, RPS4X, RPS5, RPS6, RPS6KA1, RPS6KB2, RPS7, RPS8, RPS9, RPUSD3, RPUSD4, RRBP1, RRM1, RRP12, RRP1B, RRP36, RRP8, RRS1, RSL1D1, RSRC1, RTCB, RTN4, RTRAF, RUVBL1, RUVBL2, SACK1A, SAE1, SAFB, SAFB2, SAMHD1, SAMM50, SAP18, SAP30BP, SCAMP1, SCAMP3, SCCPDH, SCD, SCFD2, SCYL1, SDAD1, SDCBP, SDHA, SEC13, SEC16A, SEC22A, SEC22B, SEC23A, SEC23B, SEC63, SEMA3B, SENP1, SENP2, SERBP1, SERPINH1, SF1, SF3A1, SF3A2, SF3A3, SF3B1, SF3B2, SF3B3, SF3B4, SF3B5, SF3B6, SFN, SFPQ, SFXN1, SFXN3, SGPL1, SKIC3, SKIC8, SKP1, SLC12A2, SLC12A7, SLC16A1, SLC16A3, SLC1A4, SLC1A5, SLC25A1, SLC25A11, SLC25A12, SLC25A13, SLC25A24, SLC25A3, SLC25A4, SLC25A5, SLC25A6, SLC27A4, SLC2A1, SLC30A7, SLC38A2, SLC38A5, SLC39A10, SLC39A13, SLC39A14, SLC39A7, SLC3A2, SLC4A1AP, SLC4A7, SLC7A2, SLTM, SLX9, SMARCA2, SMARCA4, SMARCA5, SMARCAL1, SMARCB1, SMARCC1, SMARCC2, SMARCD1, SMARCD2, SMARCE1, SMC3, SMC4, SMPD4, SNAP23, SND1, SNIP1, SNRNP200, SNRNP48, SNRPA, SNRPA1, SNRPB2, SNRPC, SNRPD1, SNRPD2, SNRPD3, SNRPE, SNRPF, SNTB2, SNW1, SNX33, SON, SORBS2, SORBS3, SPART, SPTBN1, SPTBN2, SPTY2D1, SRCAP, SRP14, SRP54, SRP68, SRPRA, SRPRB, SRRM1, SRRT, SRSF1, SRSF10, SRSF7, SRSF9, SSBP1, SSBP2, SSBP3, SSR4, STAT1, STAT3, STEAP3, STK39, STOM, STOML2, STRAP, STT3B, SUCLG2, SUMO3, SURF4, SYDE1, SYNCRIP, SYNPO, TAF15, TAGLN, TAGLN2, TALDO1, TAMM41, TAOK1, TAOK2, TAP1, TARS1, TBC1D10B, TBC1D2, TBK1, TBL1XR1, TBL2, TBL3, TCAF1, TCERG1, TCF20, TCIRG1, TCP1, TDRD3, TECR, TELO2, TES, TEX10, TFAM, TFB1M, TFB2M, TFIP11, TFRC, THEM6, THRAP3, TIMM50, TJP2, TLN1, TMEM11, TMEM165, TMEM214, TMEM59, TMOD1, TMPO, TMT1A, TNFAIP1, TNFAIP2, TNK1, TNPO1, TNPO3, TOE1, TOMM20, TOMM34, TOMM40, TOMM5, TOP1, TOP3B, TOR1AIP1, TOR4A, TOX4, TPD52, TPM1, TPM2, TPM4, TPR, TPRN, TRAF2, TRAF4, TRAM1, TRAP1, TRIM25, TRIM28, TRIM32, TRIP12, TRIP13, TRMT10C, TSG101, TSLIG3A, TSLIG3B, TTC9C, TTYH3, TUBA1B, TUBA1C, TUBA4A, TUBAL3, TUBB3, TUBB4A, TUBB6, TUBB8, TUBGCP2, TUBGCP4, TUFM, TUSC1, TWF1, TWF2, TXNRD1, U2AF1, U2AF2, U2SURP, UBA2, UBA52, UBAP2, UBAP2L, UBE2I, UBE2L3, UBE3A, UBE3C, UBE4B, UBL4A, UBLCP1, UBQLN1, UBQLN2, UBR1, UBR2, UBR4, UBR5, UCHL5, UCK2, UGDH, UGT8, UHRF1, UMPS, UNC13D, UNC45A, UPF1, UQCRC2, UQCRQ, URB1, USP10, USP39, USP5, USP6NL, USP7, USP8, UTP14A, UTP15, UTP18, UTP20, UTP4, VANGL1, VAPA, VAPB, VARS1, VDAC1, VDAC2, VDAC3, VIRMA, VKORC1L1, VPS28, VPS35L, VPS37B, VPS39, VPS4A, VPS4B, VRK1, WASL, WBP11, WBP2, WDR26, WDR33, WDR5, WIZ, WRNIP1, WTAP, WWP1, XPO1, XPO5, XPO7, XPOT, XRCC5, XRCC6, XRN2, YARS1, YARS2, YBX1, YIF1A, YTHDC1, YWHAG, YWHAH, YWHAQ, YWHAZ, ZC2HC1A, ZC3H13, ZC3H14, ZC3H15, ZC3H18, ZC3H4, ZC3HAV1, ZFR, ZMPSTE24, ZNF318, ZNF622, ZNF638, ZNF777, ZNRD2, ZW10, ZYX

Column: media-1.xlsx-Biological_replicates_2_and_3-Gene_names
Genes (1561): AAAS, ABCB6, ABCD3, ABCF1, ABCF2, ABCF3, ABHD12, ABHD15, ABLIM1, ACAA1, ACAA2, ACAD9, ACADVL, ACAT1, ACIN1, ACOT9, ACSL3, ACTBL2, ACTG1, ACTN1, ACTN4, ACTR10, ACTR1A, ACTR2, ACTR3, ADAR, ADSL, AFG2B, AFG3L2, AGPAT1, AGPAT5, AGPS, AHNAK, AHSA1, AIDA, AIFM1, AIMP1, AK4, AKAP17A, AKR1C3, ALDH18A1, ALDH1B1, ALDH3B1, ALG1, ALG12, ALG2, ALG3, ALG5, ALPL, ALYREF, ANAPC2, ANAPC7, ANXA1, AP1B1, AP1G1, AP1M1, AP2A1, AP2A2, AP2M1, AP3B1, AP3D1, APTX, AQR, ARF4, ARF5, ARF6, ARHGAP1, ARHGAP23, ARHGEF2, ARHGEF39, ARHGEF7, ARIH1, ARL1, ARL6IP5, ARL8B, ARMCX3, ARPC1B, ARPC2, ARPC3, ARRDC3, ASCC3, ASNS, ASPH, ATAD1, ATAD2, ATAD3A, ATAD3B, ATL3, ATN1, ATP1A1, ATP1B1, ATP1B3, ATP2A2, ATP2C1, ATP5F1C, ATP5MF, ATP5MG, ATP5MK, ATP5PD, ATP5PO, ATP6V0A1, ATP6V0A2, ATP6V0D1, ATP6V1A, ATP6V1E1, ATP6V1H, ATR, ATXN10, ATXN2, ATXN2L, AURKA, AURKB, AVEN, B3GALT6, B4GALT1, BAG1, BAG2, BASP1, BAZ1B, BCAP31, BCKDK, BCLAF1, BIRC2, BIRC6, BMS1, BNIP2, BRAT1, BST2, BTBD9, BUB3, BUD13, BUD31, BYSL, BZW2, C1QBP, C1orf35, CACTIN, CAD, CALU, CAND1, CANX, CAP1, CAPN2, CAPRIN1, CAPZA1, CAPZA2, CAPZB, CARS2, CASK, CAV1, CAV2, CAVIN1, CBLL1, CBX4, CBX8, CC2D1A, CCAR2, CCDC127, CCDC137, CCDC50, CCDC59, CCDC9B, CCN1, CCNK, CCNL1, CCNT1, CCT3, CCT4, CCT6A, CCT7, CCT8, CD109, CD44, CD55, CD59, CDC42BPB, CDC6, CDC73, CDH13, CDH2, CDIPT, CDK12, CDK2, CDK5, CDK9, CDKN2A, CDKN2AIP, CEBPZ, CEP78, CERS2, CFAP20, CHCHD3, CHD4, CHD7, CHERP, CHMP2A, CHORDC1, CHST14, CHTF8, CHTOP, CISD2, CIT, CKAP4, CLASP2, CLASRP, CLCC1, CLIC4, CLINT1, CLK1, CLK2, CLK3, CLP1, CLPTM1L, CLTA, CLTC, CLU, CNBP, CNDP2, CNN2, CNOT1, CNP, COL8A1, COPA, COPB1, COPB2, COPE, COPG2, COPS2, COPS3, COPS4, COPS6, COPS8, COQ8B, CORO1C, COX15, COX4I1, COX5A, COX5B, COX6C, CPEB4, CPNE8, CPS1, CPSF1, CPSF2, CPSF3, CPSF4, CPSF6, CPSF7, CPT1A, CREB5, CRIP1, CRIP2, CRTAP, CS, CSE1L, CSNK1E, CSNK2A2, CSRP2, CST1, CTBP1, CTNNA1, CTNNA2, CTNNB1, CTPS1, CTPS2, CTR9, CUL1, CUL2, CUL3, CUL4A, CUL4B, CWC22, CWC25, CXCR4, CYB5R3, CYC1, DAB2, DAD1, DAP3, DARS1, DARS2, DBN1, DCAF10, DCAF7, DDB1, DDI2, DDOST, DDX1, DDX10, DDX17, DDX18, DDX19A, DDX21, DDX23, DDX24, DDX28, DDX42, DDX46, DDX52, DDX54, DDX56, DDX6, DEGS1, DEK, DERL1, DGCR8, DHCR7, DHRS7B, DHX15, DHX30, DHX33, DHX34, DHX36, DHX40, DHX9, DIABLO, DIAPH1, DIDO1, DIMT1, DIPK2A, DKC1, DLD, DLG1, DLST, DNAAF5, DNAJA1, DNAJA2, DNAJA3, DNAJB1, DNAJB12, DNAJB2, DNAJB4, DNAJB6, DNAJC10, DNAJC11, DNAJC13, DNAJC19, DNAJC7, DNASE1L1, DNM1L, DNM2, DNMT1, DPH1, DPM1, DPY19L1, DPYSL3, DRG1, DRG2, DSG2, DST, DUS3L, DUSP11, DUSP14, DUSP23, DYNC1H1, DYRK1A, EBF2, EBP, ECHDC1, EDC3, EDC4, EDIL3, EEF1D, EEF1G, EEF2, EFR3A, EGFR, EHD1, EHD2, EHD4, EHMT1, EHMT2, EIF2AK2, EIF2B2, EIF2S1, EIF2S2, EIF3D, EIF3E, EIF3F, EIF3G, EIF3I, EIF3L, EIF3M, EIF4A1, EIF4A2, ELAC2, ELAVL1, ELOB, ELOVL1, EMC1, EMD, EME1, ENO1, EPB41L2, EPHA2, EPHX1, EPPK1, EPRS1, ERAL1, ERGIC1, ERH, ERLIN2, ESYT2, ETFA, ETV6, EWSR1, EXT1, FADS1, FADS2, FADS3, FAF2, FAM120A, FAM120C, FAM76A, FAM76B, FANCD2, FANCI, FAR1, FARP1, FARSB, FASN, FASTKD4, FAU, FBL, FBLL1, FBXL15, FBXL18, FBXL19, FBXO22, FEN1, FGF2, FHL1, FHL3, FHOD1, FIP1L1, FKBP11, FLII, FLNA, FLOT1, FLOT2, FMR1, FOCAD, FOLR1, FPGS, FRYL, FTSJ3, FUBP1, FUS, FXR1, FXR2, G3BP2, G6PD, GALNT1, GALNT2, GAPVD1, GART, GATAD2B, GCLM, GDF15, GDI2, GEMIN2, GEMIN4, GGCX, GID8, GIT1, GJA1, GLE1, GLMN, GLRX3, GLS, GLT8D2, GNA11, GNAI1, GNAI3, GNB1, GNB2, GNB4, GNE, GNG12, GNL3, GOLIM4, GOLPH3, GOLT1B, GOSR1, GOSR2, GPAA1, GPATCH8, GPC1, GPD2, GPI, GPRC5A, GPS1, GPX8, GRB10, GSK3B, GSN, GTF2I, GTF3C2, GTF3C3, GTF3C4, GTPBP4, GYS1, H1-1, H1-10, H1-2, H1-3, H1-4, H1-5, H3-7, H3C1, H3C15, HABP4, HACD3, HACL2, HADHA, HADHB, HAT1, HAX1, HCFC1, HDAC1, HDAC2, HDHD5, HEATR1, HECTD1, HELLS, HIF1A, HIGD1A, HK1, HLA-A, HLA-C, HM13, HMGB1, HNRNPA0, HNRNPH1, HNRNPH2, HNRNPK, HNRNPL, HNRNPU, HP1BP3, HS2ST1, HSD17B10, HSD17B11, HSD17B12, HSD17B4, HSDL2, HSP90AB1, HSPA2, HSPBP1, HSPD1, HSPH1, HTRA2, HUWE1, HYOU1, IDH2, IDH3A, IDH3B, IFITM2, IFITM3, IGF2BP3, IGSF10, ILF2, ILF3, IMMT, IMP3, IMPDH2, INF2, INPPL1, INTS3, INTS5, INTS6, INTS7, IPO11, IPO4, IPO7, IPO8, IPO9, IQGAP2, IQGAP3, IQSEC1, IRAK1, IST1, ITCH, ITGB1, ITM2B, ITPR1, ITPR3, ITPRIP, JAGN1, JUP, KANK2, KARS1, KCNN4, KCTD10, KCTD13, KCTD3, KDELR1, KDELR2, KDELR3, KDM2A, KHDRBS1, KHDRBS3, KHSRP, KIAA2013, KIDINS220, KIF1C, KIF20A, KIF22, KIF7, KIRREL1, KLF4, KPNA2, KPNB1, KTN1, L1CAM, L2HGDH, LAMTOR1, LANCL1, LARP1, LARP4, LARS1, LARS2, LAS1L, LASP1, LBR, LCLAT1, LDB1, LDHB, LENG8, LETM1, LETMD1, LGALS1, LGALS3BP, LGALS8, LIG4, LIMCH1, LIMS1, LIMS2, LMAN1, LMBRD2, LMF2, LMNA, LMNB1, LMO7, LONP1, LPCAT4, LPGAT1, LPL, LPP, LRPPRC, LRRC40, LRRC59, LRRFIP2, LRSAM1, LSM11, LSM12, LSM14A, LSM4, LUC7L, LUC7L2, LYN, MACROH2A1, MAGED2, MAGT1, MAK16, MAN1A2, MAN1B1, MAP2K3, MAP7, MARCHF5, MAT2A, MAU2, MAZ, MBNL1, MBOAT7, MCAM, MCAT, MCL1, MCM2, MCM4, MCM5, MCM6, MCM7, MCU, MDFIC, MDH2, MDN1, MED23, MEMO1, MEN1, MEPCE, MEST, METTL9, MFAP1, MGST1, MGST3, MICU1, MICU2, MKLN1, MLF2, MMS19, MON2, MORF4L1, MORF4L2, MPG, MRE11, MRPL14, MRPL16, MRPL20, MRPL21, MRPL23, MRPL24, MRPL3, MRPL37, MRPL38, MRPL4, MRPL42, MRPL43, MRPL44, MRPL47, MRPS11, MRPS15, MRPS18B, MRPS22, MRPS23, MRPS25, MRPS26, MRPS27, MRPS34, MRPS5, MRPS6, MRPS7, MRPS9, MSH2, MTA2, MTARC1, MTCH2, MTCL2, MTHFD1, MTHFD1L, MTOR, MTPAP, MTREX, MTX1, MUS81, MYBBP1A, MYH10, MYH11, MYH14, MYH9, MYL12A, MYL12B, MYL6, MYL6B, MYL9, MYO1B, MYO1C, MYO1E, MYO5A, MYO6, MYOF, NAP1L1, NAT10, NCAPD2, NCAPD3, NCAPG, NCAPG2, NCBP1, NCBP2AS2, NCKAP1, NCLN, NCOA5, NCOR2, NDC1, NDFIP1, NDFIP2, NDUFA10, NDUFA12, NDUFA13, NDUFA5, NDUFA6, NDUFA8, NDUFA9, NDUFB10, NDUFB6, NDUFB9, NDUFS1, NDUFS2, NDUFV1, NDUFV2, NEDD4, NEDD4L, NEFH, NEK6, NEK7, NEXN, NFIB, NFX1, NIFK, NIPSNAP1, NLK, NME1, NME6, NMNAT1, NNMT, NNT, NOA1, NOB1, NOC2L, NOC3L, NOC4L, NOL9, NONO, NOP53, NOP56, NOP58, NPEPPS, NPLOC4, NPM1, NRM, NSF, NSUN2, NSUN5, NT5DC2, NT5E, NTHL1, NUCLEOLIN, NUDT21, NUFIP2, NUP133, NUP153, NUP155, NUP160, NUP188, NUP205, NUP210, NUP85, NUP88, NUP93, NUP98, NUS1, NUSAP1, OAS3, OAT, OCIAD2, OGFR, OGT, OPA1, OPA3, OSMR, OTULIN, OTULINL, OXA1L, P4HB, PABPC1, PABPC4, PACSIN3, PAF1, PAICS, PAK4, PARP1, PARVA, PARVB, PAXBP1, PC, PCBP1, PCBP2, PCF11, PCK2, PCNA, PDCD11, PDCD6, PDCD7, PDE3A, PDE4D, PDHA1, PDHB, PDIA6, PDK1, PDK3, PDLIM7, PDS5A, PDS5B, PDXDC1, PEG10, PELP1, PES1, PEX11B, PFKL, PFKM, PFKP, PGAM5, PGRMC2, PHB2, PHF3, PHF5A, PHIP, PI4K2A, PIAS1, PIEZO1, PIEZO2, PIGS, PIGT, PIK3C2A, PIN1, PIP4K2A, PIP4K2C, PISD, PKN2, PKN3, PKP3, PKP4, PLAA, PLAUR, PLD3, PLEC, PLEKHA2, PLEKHG3, PLEKHH3, PLK1, PLOD1, PLOD2, PLPP2, PLS3, PLSCR1, PNMA2, PNN, PNPLA4, PNPLA6, PNRC1, POLD1, POLDIP3, POLR1E, POLR2A, POLR2B, POLR2C, POLRMT, POM121, POM121C, PON2, POTEJ, PPFIBP1, PPHLN1, PPIG, PPIL1, PPL, PPME1, PPP1CA, PPP1CC, PPP1R10, PPP1R12A, PPP1R13L, PPP2R1A, PPP2R5A, PPP2R5C, PPP2R5D, PPP2R5E, PPP6C, PQBP1, PRAF2, PRDX1, PRIM1, PRKAA1, PRKACB, PRKCA, PRKCSH, PRKD3, PRKDC, PRMT3, PRNP, PROCR, PRORP, PRP4K, PRPF19, PRPF31, PRPF38A, PRPF38B, PRPF40A, PRPF6, PRPF8, PRPSAP1, PRPSAP2, PRRC2A, PRRC2B, PRRC2C, PRRG1, PRSS21, PSMA2, PSMA3, PSMA4, PSMA5, PSMA6, PSMA7, PSMB1, PSMB2, PSMB3, PSMB4, PSMB5, PSMB6, PSMB7, PSMC1, PSMC2, PSMC3, PSMC4, PSMC5, PSMD1, PSMD11, PSMD12, PSMD13, PSMD14, PSMD3, PSMD5, PSMD6, PSMD7, PSPC1, PTBP1, PTDSS1, PTGES2, PTP4A1, PTP4A2, PTPMT1, PTRH1, PTRH2, PUF60, PUM1, PUM2, PUM3, PWP2, PXMP2, PXMP4, PXN, QPCTL, QRICH1, RAB10, RAB14, RAB21, RAB32, RAB5A, RAB5B, RAB5C, RAB7A, RACK1, RAD50, RAE1, RAI14, RALY, RAN, RANBP6, RANBP9, RANGAP1, RAP2A, RARS1, RAVER1, RBBP4, RBBP6, RBBP7, RBM12B, RBM14, RBM15, RBM15B, RBM17, RBM25, RBM26, RBM27, RBM33, RBM42, RBM6, RBMX, RBMXL1, RBX1, RCC1L, RCN2, RDH11, RDX, RECQL, REPIN1, RER1, RFC1, RFC2, RFC3, RFC4, RFC5, RFT1, RHBDD1, RHOF, RIC8A, RICTOR, RIF1, RIMOC1, RNF126, RNF149, RNF19A, RNF19B, RNF213, RNF24, RNF25, RNGTT, RNPC3, RO60, RPL10, RPL10A, RPL11, RPL13, RPL14, RPL15, RPL18, RPL18A, RPL19, RPL21, RPL22, RPL23, RPL23A, RPL27, RPL28, RPL30, RPL31, RPL32, RPL34, RPL35A, RPL36, RPL36AL, RPL37A, RPL38, RPL4, RPL5, RPL6, RPL7, RPL7L1, RPL8, RPL9, RPLP1, RPLP2, RPN1, RPN2, RPRD1B, RPRD2, RPS10, RPS11, RPS12, RPS13, RPS14, RPS15, RPS16, RPS17, RPS18, RPS19, RPS2, RPS20, RPS23, RPS24, RPS25, RPS27, RPS27L, RPS29, RPS3, RPS3A, RPS4X, RPS5, RPS6, RPS6KA1, RPS6KA3, RPS7, RPS8, RPS9, RPUSD4, RRAS2, RRP12, RRP1B, RRP8, RSL1D1, RSRC1, RTCB, RTRAF, RUVBL1, RUVBL2, SACM1L, SAFB, SAFB2, SAMM50, SAP18, SAP30BP, SBDS, SCAMP1, SCAMP3, SCCPDH, SCD, SCFD1, SCFD2, SCO1, SCYL1, SDAD1, SDCBP, SDHA, SEC13, SEC16A, SEC22A, SEC22B, SEC23A, SEC24A, SEC24B, SEC61A1, SEC63, SEMA3B, SENP1, SENP2, SEPTIN9, SERBP1, SERPINH1, SET, SF1, SF3A1, SF3A2, SF3A3, SF3B1, SF3B2, SF3B3, SF3B4, SF3B5, SF3B6, SFN, SFPQ, SFXN1, SFXN3, SGMS1, SGPL1, SKIC3, SKP1, SLC12A2, SLC12A4, SLC12A7, SLC16A1, SLC16A3, SLC16A7, SLC1A5, SLC20A1, SLC25A1, SLC25A10, SLC25A11, SLC25A12, SLC25A13, SLC25A17, SLC25A24, SLC25A3, SLC25A32, SLC25A4, SLC25A5, SLC25A6, SLC27A2, SLC27A4, SLC2A1, SLC30A5, SLC30A6, SLC30A7, SLC35B2, SLC38A1, SLC38A2, SLC38A5, SLC39A10, SLC39A13, SLC39A14, SLC39A6, SLC39A7, SLC3A2, SLC4A7, SLC7A2, SLFN5, SLTM, SMARCA1, SMARCA2, SMARCA4, SMARCA5, SMARCC1, SMARCC2, SMARCD2, SMC3, SMC4, SMPD4, SMYD3, SNAP23, SNIP1, SNRNP200, SNRPA, SNRPA1, SNRPB2, SNRPC, SNRPD1, SNRPD2, SNRPD3, SNRPE, SNRPF, SNTB2, SNW1, SNX33, SNX9, SOAT1, SON, SORBS2, SPCS1, SPCS2, SPEN, SPOP, SPOUT1, SPTAN1, SPTBN1, SPTBN2, SPTLC1, SPTY2D1, SRP14, SRP68, SRPRA, SRPRB, SRRM1, SRRT, SRSF1, SRSF10, SRSF7, SRSF9, SSBP1, SSBP2, SSBP3, SSR4, SSRP1, STAT1, STAT3, STEAP3, STK11IP, STOM, STOML2, STRAP, STT3B, STXBP1, STXBP3, SUMO3, SURF4, SYDE1, SYNCRIP, SYNPO, TAF15, TAGLN2, TAMM41, TAOK1, TAOK2, TARS1, TARS2, TBC1D10B, TBC1D15, TBC1D2, TBC1D5, TBCD, TBK1, TBL1XR1, TBL2, TBL3, TCAF1, TCERG1, TCIRG1, TCP1, TDRD3, TECR, TELO2, TERF2, TES, TEX10, TFAM, TFB1M, TFB2M, TFIP11, TFPI, TFRC, THEM6, THOC2, THOC6, THRAP3, THY1, TIMM29, TIMM50, TJP2, TLN1, TM9SF1, TMCO1, TMEM11, TMEM126A, TMEM165, TMEM201, TMEM223, TMEM41A, TMEM43, TMEM59, TMEM87A, TMEM97, TMOD1, TMPO, TMT1A, TMTC3, TNFAIP1, TNFAIP2, TNFAIP3, TNK1, TNPO1, TNPO3, TOE1, TOMM20, TOMM34, TOMM40, TOP2A, TOP3B, TOR1AIP1, TOR4A, TOX4, TP53RK, TPM1, TPM2, TPM4, TPR, TRAF2, TRAF4, TRAM1, TRAP1, TRIM25, TRIM28, TRIM32, TRIM56, TRIP12, TRIP13, TRMT10C, TRRAP, TSG101, TSLIG3A, TSLIG3B, TTYH3, TUBA1B, TUBA1C, TUBA4A, TUBAL3, TUBB, TUBB3, TUBB4A, TUBB6, TUBB8, TUBGCP2, TUBGCP3, TUBGCP4, TUFM, TUSC1, TWF2, TXNRD1, U2AF1, U2AF2, U2SURP, UBA2, UBAP2L, UBE2I, UBE2S, UBE3A, UBE3C, UBE4B, UBL4A, UBQLN1, UBQLN2, UBR1, UBR2, UBR4, UBR5, UCHL5, UCK2, UGCG, UGDH, UGT8, UMPS, UNC13D, UNC45A, UPF1, UPF3B, UQCRC2, UQCRQ, URB1, URB2, USP10, USP22, USP24, USP39, USP48, USP5, USP6NL, USP7, USP8, USP9X, UTP14A, UTP15, UTP20, UTP4, VANGL1, VAPA, VAPB, VARS1, VAV2, VDAC1, VDAC2, VDAC3, VIRMA, VKORC1, VPS28, VPS33B, VPS35L, VPS37B, VPS45, VPS4A, VPS4B, VRK2, VWA8, WASHC4, WASHC5, WASL, WBP11, WBP2, WDFY1, WDR12, WDR26, WDR33, WDR5, WIZ, WNT5A, WRNIP1, WTAP, WWP1, XPO1, XPO5, XPO6, XPO7, XPOT, XRCC5, XRCC6, XRN2, YARS1, YARS2, YBX1, YIF1A, YIPF3, YLPM1, YTHDC1, YWHAG, YWHAH, YWHAQ, YWHAZ, ZC2HC1A, ZC3H13, ZC3H18, ZC3H4, ZC3HAV1, ZFC3H1, ZFR, ZFYVE16, ZGPAT, ZIC2, ZMPSTE24, ZNF318, ZNF444, ZNF512B, ZNF579, ZNF622, ZNF638, ZW10

Column: media-6.xlsx-LC_MS_MS_data_R1-R3-Unnamed_2
Genes (23): CDIP1, CRIP3, CSPP1, DDIT4, DOCK7, ERH, GGPS1, ITCH, MNS1, NMUR2, NOLC1, PARP4, PDE6C, RAD54L2, SEMA3E, SKA2, SLC1A5, SLC4A8, THAP9, TIGD3, TMEM59, TXNDC2, ZC3H7A

Column: media-4.xlsx-Annotation-Gene_Symbol
Genes (29): ALYREF, BRAT1, CDKN2A, CHERP, DIDO1, FOCAD, GSK3B, HNRNPU, LPP, LSM11, LSM14A, NPEPPS, PCF11, POLDIP3, PPP1R10, PRRC2C, RANGAP1, RNF25, RPL10A, RPL27A, RPS16, RTCB, SF1, SF3B6, TBL1XR1, TOP3B, TRAF2, TSLIG3A, ZC3H4

Column: media-3.xlsx-NON_Ub_HS_proteins_Mock_infect-Unnamed_2
Genes (41): ALYREF, BAG1, BRAT1, CDKN2A, CHERP, DDX1, DHX36, DIDO1, EWSR1, FOCAD, GSK3B, HNRNPA1, HNRNPU, KHDRBS3, LPP, LSM11, LSM14A, LSM4, NPEPPS, PCF11, POLDIP3, PPIL1, PPP1R10, PRRC2C, RANGAP1, RNF25, RPL10A, RPL17, RPL23, RPS16, RTCB, SEC16A, SF1, SF3B6, SRRT, TAF15, TBL1XR1, TOP3B, TRAF2, TSLIG3A, ZC3H4

Column: media-3.xlsx-NON_Ub_HS_proteins_CT_infect-Unnamed_2
Genes (49): ACTR3, AFG2B, ALG5, ATAD1, ATP5PB, COPS2, COPS6, DDX10, DDX39B, DEGS1, ECI2, EPB41L2, GDF15, GEMIN2, GLT8D2, GTF2I, IGSF10, LDB1, LMF2, LPGAT1, MAK16, MICU1, MRPL47, MTCH1, MYOF, NMNAT1, OCIAD2, PIP5K1A, PLOD1, PPP2R1A, PRP4K, PTGES2, PTPRF, PUM3, RHBDD1, RMDN3, RNF24, RTN4, SEC11A, SLC20A1, SLC30A6, SLC39A6, SPTBN1, SRSF8, STT3B, TASOR, THOC6, VARS1, YIPF3
